Gene lists read by software from the paper's tables and supplementary files (Rummagene). Names were converted to human gene symbols, whatever the organism studied; row order is not kept.

Genes (43): ADAMTS16, ADCY3, AIG1, BMP5, BNC2, CAPZA1, CFAP36, COL26A1, COL8A1, DMRT2, DNAJC27, EBF2, EFEMP1, ELN, GTF2E2, HAAO, HMCN2, HMGA2, IFT22, LMCD1, LOX, LYPLAL1, MAP2K4, MOV10, MTA3, OXER1, PATJ, PLCE1, PNPT1, RBBP8, RBPMS, RTN4, SLC30A10, SPSB1, SPTBN1, SRFBP1, ST7L, TGFB2, TMEM270, TMEM45A, WNT2B, WT1, ZNF438
Column: supplementary_data_hmg-2021-am-00669_choquet_ddac003.xlsx-Data_S8-Unnamed_3
Caption: Click here for additional data file

Genes (44): ADAMTS16, ADCY3, AIG1, BMP5, BNC2, CAPZA1, CFAP36, COL26A1, COL8A1, DMRT2, DNAJC27, EBF2, EFEMP1, ELN, GTF2E2, HAAO, HMCN2, HMGA2, IFT22, LMCD1, LOX, LYPLAL1, MAP2K4, MOV10, MTA3, OXER1, PATJ, PLCE1, PNPT1, PPP4R3B, RBBP8, RBPMS, RTN4, SLC30A10, SPSB1, SPTBN1, SRFBP1, ST7L, TGFB2, TMEM270, TMEM45A, WNT2B, WT1, ZNF438
Column: supplementary_data_hmg-2021-am-00669_choquet_ddac003.xlsx-Data_S8-Unnamed_4
Caption: Click here for additional data file

Paper: PMC9262393
